Source: Rummagene, which extracts columns of genes from supplementary tables. Genes are given as human symbols even where the study used another organism, and not in the table's order.

Genes (5): PGK1 CXCR4 LDHA ACTB HIF1A
Column: ar4011.nxml--Gene_symbol
Caption: used were obtained from TIB Molbiol (Berlin, Germany): β-actin (ACTB), gACAggATgCAgAAggAgATCACT, TgATCCACATCTgCTggAAggT; hypoxia-inducible factor **1**  Primersets usedACTBHIF1ALDHAPGK1CXCR4

Paper: PMC3580576
